Paper: PMC4481310
Gene lists read by software from the paper's tables and supplementary files (Rummagene). Names were converted to human gene symbols, whatever the organism studied; row order is not kept.

Column: pone.0100476.s001.docx-0-Related_RefSeq_Genes
Caption: duplicates for each sample to test the enrichment efficiency. Tested primers are listed in **S1 Table**  PCR Primer sequences used for MBDSeq validation.(DOCX)  Click here for additional data file
Genes (11): PABPC1 RPL6 STMN1 MON2 RFC4 RPS12 FTH1 TK1 ENO1 KPNA2 NCOA1
